Paper: PMC6506780
Source: Rummagene, which extracts columns of genes from supplementary tables. Genes are given as human symbols even where the study used another organism, and not in the table's order.

Column: fimmu-10-00708.nxml--Symbol
Caption: of 2781 molecules. This analysis identified an extensive molecular network (Figure 9 and Supplementary **Table 1**)  Contextural hubs expressed by primary human retinal pigment epithelial cells 24 h following infection with T. gondiiRELANFKB1E2F1RELE2F4KLF6MMP12RB1KLF5EP300
Genes (10): E2F1, E2F4, EP300, KLF5, KLF6, MMP12, NFKB1, RB1, REL, RELA

Column: Table_4.XLSX-ARPE-19_high_expression-Unnamed_7
Caption: less highly expressed, respectively, by the ARPE-19 cell line after infection with T. gondii (**Supplementary Tables 4**)  Click here for additional data file
Genes (1323): A4GALT, AASS, ABCA3, ABCA5, ABCA7, ABCB10, ABCB5, ABCB6, ABCD2, ABHD17C, ABHD3, ABHD4, ABHD8, ABLIM3, ACAT2, ACBD4, ACCS, ACKR3, ACOT1, ACOT2, ACSL5, ACSM3, ACSS2, ACTMAP, ACTN2, ACVR2B, ADAM11, ADAM12, ADAM20, ADAM9, ADAMTS12, ADAMTS15, ADAMTS5, ADAMTS9, ADAMTSL3, ADAMTSL4, ADCY5, ADCYAP1, ADGRG6, ADGRL3, ADGRV1, ADHFE1, ADM, ADPRH, ADRA2C, AFDN, AFF3, AFP, AGTPBP1, AHRR, AJAP1, AK4, AK7, AKAP5, AKAP7, AKR1B1, AKT3, ALDH1A3, ALDH1L1, ALDH2, ALDH5A1, ALPK2, ALPK3, ALS2CL, AMIGO2, AMPH, ANK1, ANK3, ANKDD1A, ANKH, ANKRD1, ANKRD12, ANKRD29, ANKRD36, ANKRD36B, ANKRD44, ANKRD6, ANKRD7, ANKS1B, ANO5, ANO6, ANO7, ANOS1, ANTXR2, ANXA3, AP1G2, AP1M2, AP1S3, APCDD1, APLF, APOL6, ARFGEF3, ARG2, ARHGAP28, ARHGAP42, ARHGEF25, ARHGEF26, ARHGEF37, ARHGEF6, ARID4A, ARK2C, ARL10, ARL13B, ARL4A, ARL5B, ARLN, ARMC10, ARRDC4, AS3MT, ASB9, ASIC2, ASNS, ASPH, ASPNAT, ASRGL1, ATG16L2, ATL3, ATP13A3, ATP6V0A2, B3GALNT1, B3GNT9, B4GALNT1, B4GALT1, B4GALT6, BATF3, BCAS1, BCL2A1, BCLAF3, BDH1, BDKRB1, BDKRB2, BEND5, BEX1, BHLHA15, BHMT2, BLID, BLTP3A, BLVRA, BMAL2, BMP3, BMP6, BMP8B, BMPER, BNIP3, BOC, BRINP2, BRME1, BRSK1, BTC, BTN3A1, BTN3A2, BTN3A3, BUD23, C18orf32, C1QL1, C1QTNF6, C1RL, C1orf115, C1orf226, C2orf72, C3, C3AR1, C4BPB, C6orf132, CA13, CA9, CABIN1, CACNA1D, CACNB1, CADPS2, CAMK1D, CAMK2B, CAMK4, CASD1, CASK, CASP1, CASZ1, CAV2, CAVIN2, CBS, CBX4, CCDC117, CCDC126, CCDC144A, CCDC175, CCDC28B, CCDC30, CCDC7, CCDC74A, CCDC85A, CCDC88B, CCL11, CCL17, CCL2, CCL20, CCL26, CCN1, CCN4, CCR7, CCSER2, CD200, CD276, CD34, CD47, CD55, CD58, CD99, CDADC1, CDC14B, CDH17, CDK18, CDK2AP2, CDK6, CDKL1, CDKL2, CDKN1A, CDKN2D, CDS1, CEACAM19, CEBPD, CELSR2, CELSR3, CEP112, CEP85L, CERS1, CERS5, CFAP300, CFAP44, CFAP47, CFAP58, CFAP91, CFAP96, CFI, CGAS, CGNL1, CGREF1, CHMP4C, CHRM3, CHST2, CHST4, CHSY1, CKMT2, CLDN1, CLEC2D, CLMN, CLN8, CLSTN2, CLSTN3, CMTM4, CNGA1, CNIH3, CNP, CNR1, CNTN1, CNTN4, CNTNAP1, CNTNAP3B, COBL, COBLL1, COCH, COL11A1, COL18A1, COL1A1, COL4A1, COL4A3, COL4A4, COL4A5, COL4A6, COL5A1, COL5A2, COL6A6, COL8A1, COMMD7, COX7A1, CPED1, CPLANE1, CPNE8, CPS1, CPXM2, CRB2, CREG1, CRISPLD1, CSF2, CSMD1, CSN1S1, CSPG5, CTC1, CTDSP1, CTH, CTSF, CTSH, CXCL10, CXCL11, CXCL16, CXCL3, CXCL8, CYB561, CYB5A, CYBA, CYBRD1, CYP11A1, CYP26B1, CYP4V2, CYP7A1, CYP7B1, DAB1, DAW1, DBNDD2, DCDC1, DCLK2, DDAH2, DDHD2, DDIT3, DDX19B, DDX3Y, DDX43, DDX60, DENND1B, DENND2A, DENND2D, DENND3, DENND4A, DERL3, DGKE, DGKI, DHRS13, DHRS2, DIO2, DIPK2A, DISC1, DLAT, DLL3, DMD, DMGDH, DMKN, DMTN, DNAH11, DNAH3, DNAJB9, DNAJC22, DNER, DOCK8, DOK6, DORIP1, DPP10, DPYD, DPYSL2, DRAM1, DSC2, DSC3, DSG2, DUSP1, EAF2, EBF4, EBI3, ECHDC2, ECM1, ECM2, EDEM1, EEA1, EEIG2, EFCAB13, EFNA1, EFNA3, EFNB2, EGF, EGFR, EGLN1, EHBP1, EHBP1L1, EHF, EIF1AY, EIF1B, EIF2AK3, ELAPOR2, ELF3, ELK3, ELOVL7, EMB, EMP1, ENO2, ENPP4, ENPP5, EPB41, EPB41L3, EPB41L4A, EPHA5, EPHX4, EPSTI1, ERAP1, ERAP2, ERBB3, ERBB4, ERICH2, ERO1A, ERO1B, ERVMER34-1, ESCO1, ETV1, EVA1C, EXOC6, EYA4, FADS1, FAM107B, FAM110C, FAM114A1, FAM149A, FAM162A, FAM167A, FAM169A, FAM174A, FAM186B, FAM221A, FAM229A, FAM241A, FAM76A, FAM78A, FAM81A, FAT4, FBLL1, FBLN1, FBLN5, FBLN7, FBXL13, FBXL4, FBXO17, FCAMR, FDCSP, FER, FGF12, FGFBP1, FHIP1A, FICD, FKBP1B, FLACC1, FLG, FLNB, FLRT3, FLT3, FLVCR1, FMN1, FN3K, FNDC10, FNDC3B, FOLR3, FOXP2, FRAS1, FREM2, FRK, FRMD4A, FRMD4B, FRS2, FRY, FSD1L, FSIP2, FST, FSTL1, FZD4, GAB2, GABRA5, GABRB3, GAD1, GALNT12, GALNT13, GALNT17, GALNT5, GAREM1, GARIN5A, GBP3, GBP5, GBX2, GCH1, GCNT4, GINM1, GJC1, GLDC, GLS2, GMCL1, GMPR, GNAI1, GNAO1, GNB4, GNG11, GOLGB1, GPC3, GPC4, GPM6A, GPR137C, GPR146, GPR156, GPR160, GPR180, GPR37, GPRC5A, GPRC5B, GRAMD1B, GRAMD1C, GRID1, GRIN3A, GRK5, GRM1, GSAP, GSDME, GTF2IRD2, GUCY1A2, GUCY1B1, GYG2, HAGH, HAS3, HDAC6, HERC5, HERC6, HES6, HFE, HGF, HHIPL1, HHIPL2, HID1, HIF1A, HINT3, HIVEP2, HKDC1, HLA-A, HLA-B, HLA-C, HLA-F, HMBOX1, HMGCR, HMGCS1, HMGN5, HNF4G, HNRNPH2, HOGA1, HOMEZ, HOOK1, HPD, HRK, HS3ST1, HSBP1L1, HSD11B1, HSD17B2, HSD17B7, HSPA2, HTR1D, HYDIN, HYI, IBTK, ICOSLG, ID3, ID4, IER3, IFI16, IFI44, IFI6, IFIH1, IFIT1, IFIT2, IFIT3, IFITM2, IFNGR1, IFNLR1, IGFBP5, IGFBP7, IGFN1, IGSF3, IHO1, IKZF4, IL15, IL17RE, IL18, IL1A, IL1B, IL1R1, IL21R, IL32, IL33, IL6, IL6ST, IL9, IMMP2L, INHBE, INSIG1, INSIG2, INSR, INSYN2B, IRF2, IRF7, ISG15, ISG20, ISY1, ITGA1, ITGAM, ITGB3, ITGB4, ITIH1, ITM2A, ITPR1, IZUMO4, JAG1, JAZF1, JMY, JPH2, JRK, KANSL1, KATNAL2, KBTBD11, KBTBD12, KBTBD3, KBTBD7, KCNB2, KCNG3, KCNK1, KCNQ4, KCNT2, KCTD14, KCTD16, KCTD20, KCTD3, KCTD8, KDELR3, KDM5D, KDM6A, KHK, KIAA0319, KIAA1217, KIF13B, KIF5C, KIFC2, KLF2, KLHDC1, KLHL23, KLHL28, KLHL35, KMO, KMT2E, KRT13, KRT32, KRT34, KRT80, KRT86, KYAT3, L3HYPDH, L3MBTL3, L3MBTL4, LAMA3, LAMB3, LAMP3, LCA5L, LCP1, LDLR, LEF1, LEKR1, LGALSL, LGMN, LHFPL1, LIMA1, LIMCH1, LIN7A, LINGO2, LIPT1, LIX1L, LLGL2, LMBRD1, LMOD1, LONRF3, LOX, LOXL2, LPAR2, LPIN3, LRAT, LRATD1, LRIF1, LRP12, LRRC1, LRRC2, LRRC34, LRRC36, LRRC73, LRRIQ3, LRRK2, LSR, LURAP1L, LUZP2, LYPD6, LYPD6B, M1AP, MAFF, MAL2, MAMDC2, MAML3, MANBA, MANEAL, MAOB, MAP10, MAP3K1, MAP3K15, MAP3K21, MAP3K5, MAP3K8, MAP6, MATCAP2, MATN2, MB21D2, MBNL2, MBNL3, MBP, MCF2L2, MCIDAS, MCOLN3, MCTP1, MDFIC, MDGA2, MECOM, MED22, MED31, MEGF6, MEIS1, MEOX1, MFAP3, MFSD6, MGAT4A, MGST3, MICA, MIF4GD, MINDY2, MISO1, MLKL, MME, MN1, MOB3B, MOV10L1, MPDZ, MR1, MREG, MROH8, MST1R, MSX1, MT1F, MTCL1, MUC1, MX1, MXD1, MXI1, MYADM, MYEOV, MYH15, MYLK3, MYO15B, MYO3A, MYO5B, MYO5C, MYO6, MYOCD, MYRIP, N4BP2L1, NAB1, NABP1, NALCN, NALF1, NAMPT, NAP1L5, NBPF10, NBPF12, NBPF15, NBPF9, NCEH1, NCKAP5, NCOA7, NCOR2, NCR3LG1, NDST3, NEBL, NECTIN3, NEIL1, NEK11, NEURL3, NFAM1, NFATC2, NFE2L1, NFE2L3, NFKB1, NFKBIZ, NHSL1, NIM1K, NIPAL4, NKX3-1, NLGN1, NLGN4X, NLGN4Y, NLRP1, NNMT, NOL4, NOX5, NOXA1, NPAS3, NPC1, NPIPA7, NPIPB15, NPPB, NPY1R, NR2F1, NR2F2, NR4A3, NREP, NRL, NRXN3, NSUN4, NUAK1, NUDT7, NUPR1, NXPE3, NYAP2, OCLN, OGDHL, OGFRL1, OLR1, ONECUT2, OOEP, OPHN1, OPN3, OSBP2, OSGIN2, OSMR, OXTR, P2RX4, P2RX7, P2RY1, P2RY2, P2RY6, P4HA1, PACRG, PADI1, PAM, PANK1, PANK3, PANX2, PAPPA2, PAQR5, PAQR6, PARD3B, PAX6, PCDH1, PCDHGB2, PCED1B, PCK2, PCLO, PCSK4, PCSK5, PCYOX1, PCYT1B, PDCD1LG2, PDE10A, PDE11A, PDE1C, PDE3A, PDE4DIP, PDE5A, PDGFB, PDGFD, PDIA5, PDK1, PDK3, PDLIM3, PDP2, PDZRN4, PECR, PEX5L, PFKFB4, PGGHG, PGPEP1, PHF11, PHLDA1, PHLPP1, PHOSPHO2, PHYHD1, PID1, PIGA, PIGP, PIGV, PIGZ, PIK3R1, PIK3R3, PIM1, PIP4P1, PIR, PIWIL4, PKD1L1, PKD1L2, PKD2, PKIG, PKN1, PLAAT1, PLAAT3, PLB1, PLBD1, PLD1, PLD5, PLEK, PLEKHA2, PLEKHA3, PLEKHG4, PLEKHH2, PLEKHM1, PLGRKT, PLLP, PLPPR4, PLSCR4, PLXNA2, PMP22, PNLIPRP3, PNMA2, PNPLA3, PNRC1, PNRC2, PODXL, PODXL2, POFUT4, POGLUT1, POGLUT2, POPDC1, POPDC2, POSTN, POU3F2, POU5F1B, POU6F1, PPARA, PPARGC1A, PPFIA4, PPFIBP2, PPIC, PPM1H, PPM1K, PPP1CB, PPP1R11, PPP1R13L, PPP1R15B, PPP1R3B, PPP1R3C, PPP1R3D, PPP1R3G, PPP1R9A, PRAF2, PRDM6, PRDM8, PRELID2, PRELID3A, PRICKLE4, PRKAA2, PRKCH, PRR18, PRR7, PRRC2A, PRRG4, PRRX1, PRSS35, PSAT1, PSD2, PSPH, PTGER4, PTGES, PTGFRN, PTGIS, PTPRB, PTPRD, PTPRF, PTPRH, PTPRJ, PTPRM, PTPRO, PTPRU, PTX3, PXMP4, PXYLP1, PYROXD1, QKI, R3HDM2, RAB17, RAB20, RAB26, RAB29, RAB33B, RAB38, RAB3IP, RAB9A, RAD17, RAPH1, RARB, RASA2, RASGRF2, RASSF4, RAX, RBBP9, RBM44, RBM47, RBMS3, RCAN1, RCSD1, REC8, REEP2, REL, RELN, REPS2, RETREG1, RFPL4B, RGL3, RGPD8, RGS11, RGS7, RGS7BP, RGS9, RHOJ, RHOQ, RIBC2, RILPL2, RIMKLA, RIMKLB, RIN2, RIPK2, RIPK4, RLBP1, RND3, RNF125, RNF144B, RNF145, RNF157, RNF180, RNF217, RORA, RPS17, RPS4Y1, RRM2B, RTL5, RTN1, RTN4R, RTP4, RUNDC3B, RWDD2A, S100A3, S1PR1, S1PR2, S1PR5, SAA1, SACK1B, SAMD12, SAMD4A, SAMD5, SAMD9L, SAMTOR, SAT2, SATB2, SAV1, SC5D, SCARA5, SCD5, SCML1, SCN9A, SEC24D, SEC31B, SELPLG, SEMA4D, SEMA5A, SERGEF, SERPINB2, SERPINB8, SETBP1, SETD9, SGK1, SH2D4A, SH3GL2, SH3GL3, SHFL, SHISA9, SHLD3, SHMT1, SHOX2, SHTN1, SIM2, SIX2, SLAMF1, SLAMF7, SLC10A7, SLC16A12, SLC16A13, SLC17A5, SLC19A3, SLC1A1, SLC22A5, SLC25A34, SLC25A36, SLC25A45, SLC26A1, SLC26A11, SLC26A6, SLC26A7, SLC29A2, SLC2A10, SLC2A3, SLC2A6, SLC31A2, SLC35F3, SLC35G2, SLC38A1, SLC39A8, SLC44A1, SLC44A2, SLC44A5, SLC45A1, SLC46A3, SLC50A1, SLC60A2, SLC7A11, SLC7A8, SLC9A5, SLCO3A1, SLCO4A1, SLCO4C1, SLIT2, SMAD9, SMIM10, SMKR1, SMN2, SMPDL3B, SNAP91, SNTB1, SNX33, SOD3, SORCS3, SORL1, SORT1, SOX13, SP140L, SPAG1, SPAG4, SPARC, SPATA6L, SPDYA, SPESP1, SPX, SRSF12, SSBP2, ST3GAL6, ST6GAL1, ST6GALNAC3, STAG3, STAP2, STARD4, STAT6, STEAP2, STK31, STK32A, STON1, STOX1, STOX2, STRADB, STUM, SUCO, SULT1C2, SV2A, SWAP70, SYCP2, SYNGR3, SYTL2, TAF15, TAF9, TASOR, TBX19, TC2N, TCAF2, TCEAL3, TCIM, TCN2, TDRKH, TENM4, TES, TESK2, TET1, TFAP2A, TFPI, TFPI2, TGFB2, TGM1, THBD, THEM6, THNSL2, THSD4, TICAM2, TIGD2, TINAGL1, TLCD1, TLCD4, TLCD5, TLE2, TLR3, TLR4, TM4SF1, TM7SF2, TMEFF2, TMEM132B, TMEM132D, TMEM135, TMEM151A, TMEM163, TMEM170B, TMEM178B, TMEM45A, TMEM47, TMEM63A, TMEM67, TMEM71, TMEM8B, TMOD3, TMSB4Y, TMTC1, TMTC2, TNFRSF10A, TNFRSF11A, TNFRSF11B, TNFRSF14, TNFRSF9, TNFSF12, TNFSF13, TNFSF18, TNFSF4, TNFSF9, TNIP1, TP53INP2, TPD52, TPD52L1, TPM2, TPP1, TPPP, TRANK1, TRIB3, TRIM43, TRIM58, TRIM7, TRNP1, TSC22D3, TSHZ3, TSPAN1, TSPAN12, TSPAN15, TSPAN33, TSPAN9, TTPA, TULP4, TWIST1, TXNDC11, TXNDC16, UBE2L6, UCP2, UGCG, UNC13D, UPP1, USP37, USP53, USP9Y, UTY, UVSSA, VAMP2, VASH2, VAT1L, VCAM1, VEGFB, VGLL2, VGLL3, VHL, VLDLR, VPS13A, VSIG1, WARS1, WDR31, WFDC3, WIPF1, WNT3, WNT9A, XBP1, XCL1, XKR4, XKR6, XKR9, YPEL2, ZBTB25, ZBTB46, ZBTB5, ZBTB8B, ZC2HC1A, ZC2HC1C, ZC3H12C, ZCWPW2, ZDHHC14, ZDHHC15, ZDHHC2, ZDHHC23, ZEB2, ZFP14, ZFP28, ZFY, ZHX2, ZMAT1, ZMYND15, ZNF165, ZNF22, ZNF235, ZNF25, ZNF266, ZNF280B, ZNF391, ZNF395, ZNF483, ZNF536, ZNF546, ZNF563, ZNF571, ZNF620, ZNF625, ZNF630, ZNF654, ZNF853, ZNF883, ZNG1E, ZP3, ZSCAN12

Column: Table_13.XLSX-Table_S13_CHAT_Subnetwork-Display_Name
Caption: response-related processes, including multiple cytokine-mediated processes, signaling pathways and danger-associated responses (Figure 12 and **Supplementary Table 13**)  Click here for additional data file
Genes (160): ACTA1, ACTN4, AHNAK, AJUBA, ALDH4A1, ANXA3, APP, ARID5B, ARL4D, ARNT2, ATF3, ATP1B1, BCAR3, BIRC3, CALD1, CALM1, CARD9, CARF, CCL11, CCL2, CCND1, CD83, CDKN1A, CREB3L2, CSNK2A1, CTSS, CX3CL1, CXCL1, CXCL2, CXCL3, CXCL8, CXCR4, DAB2, DCDC2, DDAH1, DMD, DNM2, DUSP5, DYRK2, E2F1, EFHD2, EGR1, EIF3G, EIF4B, ELAVL1, EME1, EPB41L4A, ETV3, EZH2, FEN1, FLNA, FMNL1, FOXK1, GADD45B, GAL, GBP1, GCH1, GPT2, GUCY1B1, HNRNPF, HS3ST1, HSPD1, ICAM1, IL12A, IL16, IL23A, IL6, IL7R, ING2, IRF1, IRF2, IRF2BP1, IRF3, IRF4, IRF5, ISG15, KAT2B, KEAP1, KLF9, LAP3, LARP6, LMNA, MBP, MCM7, MDM2, MECOM, MED20, MMP9, MOB3A, MYB, MYH9, NFIX, NFKB1, NFKB2, NFKBIA, NFKBIE, NOLC1, NPLOC4, NSF, NUAK1, OLFML2A, ORC6, PAWR, PDCD4, PDE4D, PGD, PHACTR2, PHGDH, PIN1, PLIN3, PPARA, PPARD, PPARG, PPARGC1A, PPP1R12A, PRKCZ, PRPS2, PRR16, PRSS23, PTGS2, RAF1, RASGRP3, RASL12, REL, RELA, RELB, RGS2, RIPK2, RNF2, RPL30, RPS12, RUSC1, SDC2, SERINC3, SLC38A2, SMAD3, SNCAIP, SNX19, SOCS1, SORT1, STAT2, STAT5A, TAGLN, TFPI2, THBS1, TIPIN, TNFAIP2, TNFAIP3, TNFSF10, TOM1L2, TSLP, TSPAN31, TUFT1, UBE2D1, UBE2H, VCAM1, WARS1, YWHAB, ZNF426, ZNF554
